Paper: PMC6708427
Source: Rummagene, which extracts columns of genes from supplementary tables. Genes are given as human symbols even where the study used another organism, and not in the table's order.

Column: EVA-12-1661.nxml--Gene_Code
Caption: was estimated to be 0.02, and dropped to r 2 < 0.1 at ~ **3**  Summary of the outlier loci from Gunnison sage‐grouse populations in enriched families or proteins. Findings from pcadapt, the core BayPass model (“core”), the standard BayPass model including principal component 1 (“PC1”), spring maximum temperature (“Spring Tmax.”), green‐up rate, dryness index, and RDA with associated predictor variable (“RDA: Spring PPT,” “RDA: Fall PPT.,” “RDA: CTI”). The gene code is listed in the left‐hand column (see Table S9 for a list of the corresponding full gene names and Table S10 for all putative adaptive genes) followed by the pseudo‐chromosome number where it is located (“Chromosome”), the total number of SNPs identified as outliers in each gene region (“# SNPs”), indication of significance at FDR 0.05 (*) for BayPass in each model. Impact of each SNP as predicted by SnpEff is indicated in the by counts of SNPs in gene region in the corresponding “Effect” columnTestCytochrome P450CYP2C23bCYP2R1CYP4B1CYP4V2DEAD Box HelicaseDDX1DDX10DDX42
Genes (6): CYP4B1, CYP2R1, DDX42, CYP4V2, DDX10, DDX1

Column: EVA-12-1661-s001.docx-6-Code
Caption: temperature, and dominant vegetation (Gunnison sage‐grouse Rangewide Steering Committee, 2005; Table 1 and Figure **S1**)  Click here for additional data file
Genes (278): MAP3K3, IRF2, SERAC1, TCF21, DAAM2, TPP2, UQCC1, TMEM242, ABCC9, NTPCR, CD82, TGFBRAP1, NAB1, KIAA1210, MIMS2, TMEM68, HYCC1, FGF13, PAK2, MYLIP, RNF149, TRAPPC11, BLTP3B, GPM6A, GNPTAB, RELN, ZMAT3, RPIA, ZDHHC20, UBE3D, FUCA2, USP38, GARNL3, CAPN6, HBP1, INF2, LAMP3, TMEM59, RPS6KC1, PPARA, IL18RAP, TAB2, PRRG1, MORF4L1, HSP90B1, ZBTB2, CHKA, MEP1A, ACOT4, CHPT1, PIK3CA, SYTL4, CORO1C, RWDD1, AURKAIP1, MAT1A, HACD1, ACSF3, TMA16, GLRA3, CMIP, PPP1R12A, EHHADH, TRAPPC10, ACTR2, BRWD1, PHKA2, SNAP47, GRIN2A, ANO4, KIAA1549L, CCDC28A, MARCHF1, BACH2, ARL5B, CENPW, PUS7L, EXOC1, CMTR1, TBC1D9, MYO1B, PALLD, AGO2, DDX10, BCL11A, PCDH12, CAPRIN1, SLC39A12, CRIM1, UBXN2B, CTH, PSMD1, BICD1, SLC2A8, SLC9A4, ACAD11, SDK1, PARVA, UXS1, GABRB3, LRP4, LRP2BP, GRHL1, PLEKHG4, SEPSECS, NUP205, PLCB1, TYRO3, TSPAN6, VPS18, PHACTR1, PUM2, UTP20, GCOM1, CRYAA, POLR3B, SPRYD7, PLEKHA7, CYP4V2, DDX42, CALCR, EIF1B, GRM5, RFC1, STAG1, ANKRD27, SYNE2, TCF7, KCNMB4, NBAS, ADCY5, SEH1L, CAT, MACROH2A1, BMP2K, ZNF654, AURKA, ALMS1, ZFPM2, PCDH9, IRAK4, TNRC18, SRD5A3, DHRS3, DENND5A, EXD2, CEP135, TRPM8, RUFY3, IQCE, BUB1, NAALAD2, HPRT1, WNT3A, RAB11FIP4, ABRACL, ACSL1, RWDD4, MMP16, NCKAP1, ANKS1B, BRINP3, SLC12A4, TH, NUCKS1, TSNAXIP1, MYBPC3, RIC8B, ADAMTS20, PLIN3, DNAJC13, MSN, CNTRL, KIF23, LRCH2, KIF13A, SETX, KRT20, DDX1, PRKDC, INPP5D, COX10, PKP2, ZMIZ1, PDE3B, EAF2, IL1R2, ANKRD50, SLC39A11, ALOX5, TCEANC, BIRC6, ATXN2, FADS2, ZNF341, ASXL3, SDR42E2, UFSP2, NMBR, PTPRT, NADSYN1, RPSA, SEC22A, CLEC3B, MYO1H, KIF18A, GIMD1, USP12, PRKAR1B, TYW1, BEGAIN, PI4K2B, CLCN3, OTULINL, SCCPDH, NDUFS3, HSD17B12, LAMA5, ULK1, TNFSF13B, SYNE3, LYVE1, CERS3, FTL, RNF216, TBPL1, APPL2, C5, EPAS1, LRIT2, SPATA17, MCM4, CHAT, CC2D1B, HOOK1, MAP7D2, RRP1B, NAP1L4, INPPL1, NSRP1, CAPN7, SPAG9, SMURF1, TBC1D19, SEC16A, LGALSL, ZGPAT, SRPX2, PSMG4, ANKRD44, MARCHF8, COL6A3, GTF2H1, ANKRD13C, CYP4B1, CYTH3, SMPD4, TFAP2D, BEST3, TSC1, BRD2, CYP2R1, MICALL2, MTF1, P2RY4, CDCP1, ST6GAL2, SLC13A5, BMPER, CCDC47, SLC25A22, CD86, ORC1, TJAP1, ANKRD10, MAP2, ASMTL, ARPP19
